Paper: PMC6954096
Source: Rummagene, which extracts columns of genes from supplementary tables. Genes are given as human symbols even where the study used another organism, and not in the table's order.

Column: cmar-12-15.nxml--Gene_Symbol
Caption: (fold-change value≥2.0 and P-value ≤0.05), with accession numbers GSE83521 and GSE93541 are shown in **Table 2**  The Differently Expressed circRNAs Between Gastric Cancer and Normal Gastric TissuesARPC1BCOL1A1CNN2CASC15BANPCES2CRISPLD2ANXA2REREWDR7SNAPC4PIGBSERPINE2
Genes (12): PIGB, SNAPC4, CNN2, CRISPLD2, SERPINE2, CES2, COL1A1, ARPC1B, ANXA2, BANP, WDR7, RERE
